Paper: PMC12409662
Source: Rummagene, which extracts columns of genes from supplementary tables. Genes are given as human symbols even where the study used another organism, and not in the table's order.

Column: SJWEH-51-366-S001.pdf-5-S14
Genes (7): RPS15, RPS16, RPS18, RPS19, RPS20, RPS21, RPS23
